Paper: PMC10198743
Gene lists read by software from the paper's tables and supplementary files (Rummagene). Names were converted to human gene symbols, whatever the organism studied; row order is not kept.

Column: mmc5.xlsx-N__Vec-Protein_names
Caption: Supplemental Table S4
Genes (329): ACTA1, ACTBL2, ACTG1, AGK, AIFM1, AKAP8L, ALDOA, ANTXR2, ARCN1, ARID5B, ATP12A, ATP1A1, ATP1A2, ATP1B3, ATP2A2, ATP5F1B, BAG2, BLTP2, BRI3BP, CALU, CAND2, CANX, CCT2, CCT3, CIP2A, CKB, CNBP, COG2, COPB1, COXFA4, CSE1L, DDB1, DDX1, DDX17, DDX20, DDX21, DDX39A, DHCR7, DHX30, DHX9, DNAAF5, DNAJA2, DNAJA3, DNAJC9, DST, DSTN, DYNLL2, EEF1A1, EEF1G, EEF2, EIF4A3, EIF5A, ELAVL1, EMD, ENO1, ERH, ERLEC1, ESYT2, FANCD2, FANCI, FBXO22, FHL1, FKBP4, FMR1, G3BP1, G3BP2, GAPDH, GCN1, GEMIN4, GLB1, GLMN, GLUD1, GMPS, GOT2, GSTP1, H1-10, H1-2, H1-4, H2AC14, H2BC13, HACD3, HLA-C, HNRNPA1, HNRNPA2B1, HNRNPA3, HNRNPAB, HNRNPC, HNRNPD, HNRNPF, HNRNPH1, HNRNPK, HNRNPL, HNRNPM, HNRNPR, HNRNPU, HNRNPUL1, HSP90AA1, HSP90AB1, HSPA1B, HSPA1L, HSPA4, HSPA4L, HSPA5, HSPA6, HSPA8, HSPA9, HSPD1, HSPH1, IGF2BP1, IGF2BP2, IGF2BP3, ILF2, ILF3, IMMT, IPO4, IPO9, KPNB1, KRIT1, LARP1, LATS1, LDHB, LMNB1, LSG1, LTN1, MANF, MATR3, MCU, MIF, MMS19, MON2, MOV10, MSI1, MSI2, MT-CO1, MTFR2, MYL6, NACA, NAP1L1, NAP1L4, NME1, NME1-NME2, NPM1, NR2F2, NUCLEOLIN, NUP54, NUP93, OAT, PABPC1, PABPC4, PABPN1, PCBP1, PCBP2, PCMT1, PDHB, PGAM5, PHGDH, PKM, PPIA, PPM1B, PPP6C, PRDX1, PRDX2, PRDX4, PRKDC, PRKRA, PSMA5, PURA, RACK1, RAN, RANBP1, RBBP4, RBM39, RBMX, RCN1, RNF126, RNH1, ROS1, RPL10, RPL10A, RPL11, RPL12, RPL13, RPL13A, RPL14, RPL15, RPL17, RPL18, RPL18A, RPL19, RPL21, RPL22L1, RPL23, RPL23A, RPL24, RPL26, RPL27, RPL27A, RPL28, RPL29, RPL3, RPL30, RPL31, RPL32, RPL34, RPL35, RPL35A, RPL36, RPL36AL, RPL37A, RPL38, RPL4, RPL5, RPL6, RPL7, RPL7A, RPL8, RPL9, RPLP0, RPLP1, RPLP2, RPN1, RPS10, RPS11, RPS12, RPS13, RPS14, RPS15, RPS15A, RPS16, RPS17, RPS18, RPS19, RPS2, RPS20, RPS21, RPS23, RPS24, RPS25, RPS26, RPS27, RPS27A, RPS27L, RPS28, RPS29, RPS3, RPS3A, RPS4X, RPS5, RPS6, RPS8, RPS9, RPSA, RTCB, RTL8A, RTRAF, SAAL1, SDF4, SERBP1, SHPRH, SKP1, SLC1A3, SLC25A1, SLC25A11, SLC25A3, SLC25A4, SLC25A5, SLC25A6, SLC30A7, SLC3A2, SMC2, SMC4, SNRNP70, SNRPD1, SNRPD2, SNRPD3, SNRPE, SNRPF, SNRPN, SPTLC1, SRGAP2, SRSF3, SRSF6, SRSF7, SSBP1, STAG2, STOML2, STT3A, SURF4, SYNCRIP, TBC1D15, TBC1D3B, TCP1, TECR, TFRC, TNPO3, TPI1, TRA2B, TSLIG3A, TUBA1A, TUBA1B, TUBA1C, TUBB, TUBB2A, TUBB2B, TUBB4A, TUBB4B, TUBB6, TUBB8, TUBGCP2, TUFM, TXN, UBE2G2, UPF1, VAC14, VDAC1, WLS, XPO1, XPO4, XPO6, XPOT, YBX1, YBX3, YIPF4, YTHDF2, YWHAE, YWHAQ, YWHAZ, ZCCHC3, ZW10

Column: mmc3.xlsx-N-interactomes-Unnamed_1
Caption: Supplemental Table S2
Genes (94): CANX, DDX1, DHX30, DHX9, ELAVL1, ENO1, G3BP1, G3BP2, H2AC14, HNRNPA1, HNRNPA2B1, HNRNPA3, HNRNPC, HNRNPF, HNRNPH1, HNRNPK, HNRNPL, HNRNPU, HSPA1B, HSPA1L, HSPA4, HSPA4L, HSPA5, HSPA6, HSPA8, HSPH1, IGF2BP1, IGF2BP2, IGF2BP3, ILF2, ILF3, LARP1, LSG1, MIF, PABPC1, PABPC4, PABPN1, PPM1B, RPL10, RPL12, RPL13, RPL13A, RPL15, RPL18A, RPL19, RPL21, RPL23A, RPL24, RPL26, RPL27A, RPL30, RPL31, RPL32, RPL35, RPL4, RPL5, RPL7, RPL8, RPL9, RPLP0, RPLP1, RPLP2, RPS10, RPS11, RPS12, RPS13, RPS15, RPS15A, RPS16, RPS18, RPS19, RPS2, RPS20, RPS23, RPS24, RPS25, RPS26, RPS28, RPS3, RPS3A, RPS4X, RPS5, RPS6, RPS8, RPS9, RPSA, RTCB, RTRAF, SLC25A5, STT3A, SYNCRIP, TSLIG3A, UPF1, YBX1

Column: mmc3.xlsx-N-interactomes-Unnamed_2
Caption: Supplemental Table S2
Genes (15): CSNK2A2, CSNK2B, DDX21, G3BP1, G3BP2, LARP1, MOV10, PABPC1, PABPC4, RBM28, RPL36, RRP9, SNIP1, TSLIG3A, UPF1

Column: mmc3.xlsx-N-interactomes-Unnamed_3
Caption: Supplemental Table S2
Genes (15): CAVIN1, ELAVL1, FAM120A, G3BP1, G3BP2, HNRNPA3, HNRNPDL, HNRNPUL2, HSPA4, HSPA4L, IGF2BP2, MRM3, RBMXL3, TFB1M, ZFR

Column: mmc3.xlsx-N-interactomes-Unnamed_4
Caption: Supplemental Table S2
Genes (16): ALYREF, DDX21, DKC1, G3BP1, G3BP2, H1-10, H1-4, HNRNPR, HSPA1B, HSPA5, ILF2, MKI67, PARP1, RPL31, RPS13, SYNCRIP

Column: mmc3.xlsx-N-interactomes-Unnamed_5
Caption: Supplemental Table S2
Genes (158): AATF, AKAP8L, APOBEC3C, ARPC2, ATXN2, BAG2, BCAS2, BMS1, BOP1, C1orf35, CAND2, CCDC124, CCDC137, CCDC86, CEBPZ, COX6C, CSNK2B, CYC1, DDX18, DDX19A, DDX27, DDX47, DDX54, DERA, DHX36, DHX37, DHX57, DKC1, EBNA1BP2, EDC4, EIF2AK2, EIF2B4, EIF3F, EIF3G, EIF4B, EIF4E2, EPB41L2, ESF1, EXOSC10, FBL, FTSJ3, G3BP1, G3BP2, GAR1, GNL2, GTF3C1, GTF3C4, HELZ2, HERC5, HNRNPA0, HNRNPUL2, HSD17B10, HSPBP1, IMP3, IQGAP2, KNOP1, LAMA5, LAMC2, LARP7, LETM1, LLPH, LRRFIP1, LSM14B, LSM2, LSM3, LYAR, MACF1, MAP7D1, MDK, METTL17, MGST3, MORF4L2, MOV10, MPHOSPH10, MRPL17, MRPL22, MRPL27, MRPL32, MRPL44, MRPL45, MRPL46, MRPL54, MRPL9, MRTO4, MSI2, MTDH, NAT10, NHP2, NIP7, NIPSNAP1, NOC2L, NOC3L, NOM1, NOP10, NOP16, NOP2, NOP56, NOP58, NPLOC4, NSMCE3, NVL, PAF1, PAK1IP1, PDCD11, PINX1, PLS3, POLR1E, POLR1G, POLRMT, PRPF3, PRPF4, PRRC2A, PYM1, RBM28, RBM47, RPF2, RPS19BP1, RRP15, RRP8, RRS1, RSBN1L, RSL1D1, SEC31A, SEC63, SKIC8, SLC2A1, SMN2, SNU13, SPATS2, SPATS2L, SPOUT1, SPTB, SRP19, SRPK2, SSR4, STT3B, TARBP2, TMA16, TMED10, TPP1, TRA2A, TRIM25, TSLIG3B, UBTF, USP10, UTP14A, UTP18, UTP23, UTP3, VEZF1, WDR12, WDR3, YTHDC2, ZC3H8, ZC3HAV1, ZCCHC3, ZCRB1, ZNF346

Column: mmc3.xlsx-N-interactomes-Unnamed_6
Caption: Supplemental Table S2
Genes (9): ANGPT4, CAVIN1, CAVIN2, G3BP1, G3BP2, HSPA1A, HSPA9, PCNP, SSBP1

Column: mmc3.xlsx-N-interactomes-Unnamed_7
Caption: Supplemental Table S2
Genes (9): ANKRD17, IFT27, ITGB3, PURB, RBMS1, RXRA, SPATS2L, TSPYL5, WDR81

Column: mmc3.xlsx-N-interactomes-Unnamed_8
Caption: Supplemental Table S2
Genes (90): ABCF1, BICC1, CAVIN1, CAVIN2, CCDC138, CDC16, CELF1, CEP95, DDX60L, DHX30, DHX57, DICER1, DNAJC21, DRG1, ECD, EIF2AK2, EIF4ENIF1, EIF5B, FAM120A, FAM120C, FASTKD2, FKBP3, FMR1, FNDC3B, FXR1, FXR2, G3BP1, G3BP2, GRSF1, GSK3A, GSK3B, IFT74, IGF2BP1, IGF2BP3, IQCE, LIAT1, LSG1, LSM14A, LSM14B, MEIOC, NBPF1, NBPF10, NEMF, NF1, NFX1, OTUD4, PACSIN2, PAIP1, POLE, PRKRA, PRRC2A, PSMD8, PTBP3, R3HDM1, R3HDM2, RBM47, RC3H1, RC3H2, RNF10, RPL14, RPL21, RPL29, RPL7A, RUNDC1, SASH1, SECISBP2, SECISBP2L, SKAP2, SPATS2, SPATS2L, SRPK2, STAU2, STXBP2, TOGARAM1, TOP3B, TRIM26, TRIM37, TRIM56, TSPYL5, TTC31, TTC4, TUT4, TUT7, UPF1, USP10, VAC14, YTHDF1, YTHDF3, ZCCHC3, ZFP36L2

Column: mmc3.xlsx-N-interactomes-Unnamed_9
Caption: Supplemental Table S2
Genes (76): ANKRD17, ANP32B, CABLES1, CAMTA1, CAVIN1, CENPH, CFAP97, CPEB4, CSDE1, DDX3X, DENR, DHX29, DIAPH3, DICER1, EIF2AK2, EIF4ENIF1, EPN2, ERCC6L, FAM120A, FAM120C, FAM193A, FAM193B, FBXO5, G3BP1, G3BP2, GEN1, GKAP1, GPATCH1, GSK3A, GSK3B, HDLBP, IBTK, IFIT1, IFIT2, IFIT3, IFIT5, IGF2BP1, IPO8, LIAT1, LSM14B, MAP4, MEX3A, MICALL1, NELFCD, NUFIP2, OXR1, PKN2, POP7, PRKRA, RBSN, RC3H1, RLIG1, SECISBP2, SMG7, SRP68, STAU1, STAU2, STRAP, TARBP2, TDRD3, TNRC6B, TOP3B, TRIM26, TRIM56, TSLIG3A, TTC12, TTF2, TUT7, UBAP2, UBAP2L, USP10, USP16, XRN1, YTHDC2, ZC3H7A, ZNF346

Column: mmc3.xlsx-N-interactomes-Unnamed_10
Caption: Supplemental Table S2
Genes (102): ABT1, BMS1, BOP1, C11orf98, CAMTA1, CAVIN1, CCDC137, CHD1, DDX10, DDX21, DDX28, DDX50, DEPDC1, DGKZ, DHX33, DHX37, DUSP11, FARP1, FBL, FMNL3, G3BP1, G3BP2, GSK3B, GTPBP4, HERC5, HNRNPU, IGHMBP2, KAT7, KRI1, KRR1, MAP7, MAP7D1, MCM10, MCRS1, MELK, METTL17, MEX3D, NFX1, NOC4L, NOP14, NOP56, NSA2, OBSL1, PINX1, PITX2, PLCH1, PPAN, PRDM10, PTOV1, RBMXL1, RCL1, RILPL2, RPL10, RPL19, RPL23A, RPL26, RPL26L1, RPL31, RPL39, RPL7L1, RPS11, RPS13, RPS15, RPS17, RPS2, RPS24, RPS3A, RPS4X, RPS6, RPS8, RPS9, SCAPER, SDAD1, SHPRH, SRFBP1, SRSF10, SRSF3, THAP4, TRIM3, TRIM71, TSLIG3A, TTLL4, TUT7, U2AF1L4, USP36, VEZF1, WDR12, YBX1, YBX3, YTHDC2, YY1AP1, ZBTB11, ZC3H7B, ZKSCAN8, ZNF100, ZNF22, ZNF346, ZNF48, ZNF574, ZNF668, ZNF746, ZNF768

Column: mmc3.xlsx-N-interactomes-Unnamed_11
Caption: Supplemental Table S2
Genes (160): AAAS, ABLIM1, ABR, AGO1, AGO2, AGO3, ALDH1A2, ALDOA, ANKRD17, ASDURF, ASNS, CAD, CAPRIN1, CBL, CCDC47, CCDC91, CELF1, CNDP2, CRK, CRMP1, CRYZ, CSDE1, DCTN3, DDOST, DDX3X, DENR, DHPS, DHX30, DIP2A, DRG1, DSP, DVL1, EEF1B2, EEF2K, EIF2S3, EIF4E2, EMC1, FAF2, FMR1, FXR1, FXR2, G3BP1, G3BP2, GNAS, GRSF1, GSK3B, HACD3, HACL2, HAUS1, HAUS2, HAUS3, HAUS4, HAUS5, HAUS7, HAUS8, HDLBP, HELZ, HSPA1L, HSPA4, HSPH1, IBTK, IGF2BP1, IMMT, IPO4, KEAP1, LETM1, LONP1, LRRC59, LSG1, LSM14A, LSM14B, MAP3K7, MAPRE1, MAPT, MARCKS, MOGS, MOV10, MRPS6, MTMR1, MYO1B, NCK1, NCK2, NDUFS1, NDUFS3, NDUFS7, NFAT5, NFXL1, NUFIP2, NUP42, P4HB, PAN2, PDIA4, PFKL, PFKP, PGRMC1, PKN2, PLS1, PPAT, PPP2CA, PRRC2A, R3HDM2, RAB10, RAB35, RAB6A, RAB7A, RBMS1, RC3H1, RCN2, RPN1, RPN2, RTCB, RTRAF, SARS1, SCFD1, SDCBP, SDHA, SDHB, SEC61A1, SEPTIN6, SFXN1, SHMT2, SHTN1, SLC25A1, SLC25A11, SNX2, SSR4, ST13, STIP1, STK38, STOML2, SUPT16H, SYNJ1, TDRD3, TFCP2, TNIP1, TNRC6A, TNRC6B, TOP3B, TRIM25, TTC1, TXLNA, TXLNG, UBA1, UBAP2, UBAP2L, UBR4, UCHL1, UPF1, URI1, USP10, VAT1, VCL, WASL, XPO1, XPO5, XRN1, YME1L1, YTHDC2, YTHDF3, ZCCHC3

Column: mmc3.xlsx-AP-MS_HCIs-Recovered_19_elements
Caption: Supplemental Table S2
Genes (18): ELAVL1, G3BP1, G3BP2, HNRNPA3, HSPA1B, HSPA4, HSPA4L, HSPA5, IGF2BP2, ILF2, LARP1, PABPC1, PABPC4, RPL31, RPS13, SYNCRIP, TSLIG3A, UPF1

Column: mmc3.xlsx-AP-MS_HCIs-Novel_76_elements
Caption: Supplemental Table S2
Genes (76): CANX, DDX1, DHX30, DHX9, ENO1, H2AC14, HNRNPA1, HNRNPA2B1, HNRNPC, HNRNPF, HNRNPH1, HNRNPK, HNRNPL, HNRNPU, HSPA1L, HSPA6, HSPA8, HSPH1, IGF2BP1, IGF2BP3, ILF3, LSG1, MIF, PABPN1, PPM1B, RPL10, RPL12, RPL13, RPL13A, RPL15, RPL18A, RPL19, RPL21, RPL23A, RPL24, RPL26, RPL27A, RPL30, RPL32, RPL35, RPL4, RPL5, RPL7, RPL8, RPL9, RPLP0, RPLP1, RPLP2, RPS10, RPS11, RPS12, RPS15, RPS15A, RPS16, RPS18, RPS19, RPS2, RPS20, RPS23, RPS24, RPS25, RPS26, RPS28, RPS3, RPS3A, RPS4X, RPS5, RPS6, RPS8, RPS9, RPSA, RTCB, RTRAF, SLC25A5, STT3A, YBX1

Column: mmc3.xlsx-AP-MS_HCIs-Not_recovered_181_elements
Caption: Supplemental Table S2
Genes (180): AATF, AKAP8L, ALYREF, ANGPT4, APOBEC3C, ARPC2, ATXN2, BAG2, BCAS2, BMS1, BOP1, C1orf35, CAND2, CAVIN1, CAVIN2, CCDC124, CCDC137, CCDC86, CEBPZ, COX6C, CSNK2A2, CSNK2B, CYC1, DDX18, DDX19A, DDX21, DDX27, DDX47, DDX54, DERA, DHX36, DHX37, DHX57, DKC1, EBNA1BP2, EDC4, EIF2AK2, EIF2B4, EIF3F, EIF3G, EIF4B, EIF4E2, EPB41L2, ESF1, EXOSC10, FAM120A, FBL, FTSJ3, GAR1, GNL2, GTF3C1, GTF3C4, H1-10, H1-4, HELZ2, HERC5, HNRNPA0, HNRNPDL, HNRNPR, HNRNPUL2, HSD17B10, HSPA1A, HSPA9, HSPBP1, IMP3, IQGAP2, KNOP1, LAMA5, LAMC2, LARP7, LETM1, LLPH, LRRFIP1, LSM14B, LSM2, LSM3, LYAR, MACF1, MAP7D1, MDK, METTL17, MGST3, MKI67, MORF4L2, MOV10, MPHOSPH10, MRM3, MRPL17, MRPL22, MRPL27, MRPL32, MRPL44, MRPL45, MRPL46, MRPL54, MRPL9, MRTO4, MSI2, MTDH, NAT10, NHP2, NIP7, NIPSNAP1, NOC2L, NOC3L, NOM1, NOP10, NOP16, NOP2, NOP56, NOP58, NPLOC4, NSMCE3, NVL, PAF1, PAK1IP1, PARP1, PCNP, PDCD11, PINX1, PLS3, POLR1E, POLR1G, POLRMT, PRPF3, PRPF4, PRRC2A, PYM1, RBM28, RBM47, RBMXL3, RPF2, RPL36, RPS19BP1, RRP15, RRP8, RRP9, RRS1, RSBN1L, RSL1D1, SEC31A, SEC63, SKIC8, SLC2A1, SMN2, SNIP1, SNU13, SPATS2, SPATS2L, SPOUT1, SPTB, SRP19, SRPK2, SSBP1, SSR4, STT3B, TARBP2, TFB1M, TMA16, TMED10, TPP1, TRA2A, TRIM25, TSLIG3B, UBTF, USP10, UTP14A, UTP18, UTP23, UTP3, VEZF1, WDR12, WDR3, YTHDC2, ZC3H8, ZC3HAV1, ZCCHC3, ZCRB1, ZFR, ZNF346

Column: mmc3.xlsx-BioID-MS_HCIs-Recovered_9_elements
Caption: Supplemental Table S2
Genes (9): DHX30, G3BP1, G3BP2, IGF2BP1, IGF2BP3, LSG1, RPL21, TSLIG3A, UPF1

Column: mmc3.xlsx-BioID-MS_HCIs-Novel_86_elements
Caption: Supplemental Table S2
Genes (85): CANX, DDX1, DHX9, ELAVL1, ENO1, H2AC14, HNRNPA1, HNRNPA2B1, HNRNPA3, HNRNPC, HNRNPF, HNRNPH1, HNRNPK, HNRNPL, HNRNPU, HSPA1B, HSPA1L, HSPA4, HSPA4L, HSPA5, HSPA6, HSPA8, HSPH1, IGF2BP2, ILF2, ILF3, LARP1, MIF, PABPC1, PABPC4, PABPN1, PPM1B, RPL10, RPL12, RPL13, RPL13A, RPL15, RPL18A, RPL19, RPL23A, RPL24, RPL26, RPL27A, RPL30, RPL31, RPL32, RPL35, RPL4, RPL5, RPL7, RPL8, RPL9, RPLP0, RPLP1, RPLP2, RPS10, RPS11, RPS12, RPS13, RPS15, RPS15A, RPS16, RPS18, RPS19, RPS2, RPS20, RPS23, RPS24, RPS25, RPS26, RPS28, RPS3, RPS3A, RPS4X, RPS5, RPS6, RPS8, RPS9, RPSA, RTCB, RTRAF, SLC25A5, STT3A, SYNCRIP, YBX1

Column: mmc3.xlsx-BioID-MS_HCIs-Not_recovered_142_elements
Caption: Supplemental Table S2
Genes (141): ABCF1, ANKRD17, ANP32B, BICC1, CABLES1, CAMTA1, CAVIN1, CAVIN2, CCDC138, CDC16, CELF1, CENPH, CEP95, CFAP97, CPEB4, CSDE1, DDX3X, DDX60L, DENR, DHX29, DHX57, DIAPH3, DICER1, DNAJC21, DRG1, ECD, EIF2AK2, EIF4ENIF1, EIF5B, EPN2, ERCC6L, FAM120A, FAM120C, FAM193A, FAM193B, FASTKD2, FBXO5, FKBP3, FMR1, FNDC3B, FXR1, FXR2, GEN1, GKAP1, GPATCH1, GRSF1, GSK3A, GSK3B, HDLBP, IBTK, IFIT1, IFIT2, IFIT3, IFIT5, IFT27, IFT74, IPO8, IQCE, ITGB3, LIAT1, LSM14A, LSM14B, MAP4, MEIOC, MEX3A, MICALL1, NBPF1, NBPF10, NELFCD, NEMF, NF1, NFX1, NUFIP2, OTUD4, OXR1, PACSIN2, PAIP1, PKN2, POLE, POP7, PRKRA, PRRC2A, PSMD8, PTBP3, PURB, R3HDM1, R3HDM2, RBM47, RBMS1, RBSN, RC3H1, RC3H2, RLIG1, RNF10, RPL14, RPL29, RPL7A, RUNDC1, RXRA, SASH1, SECISBP2, SECISBP2L, SKAP2, SMG7, SPATS2, SPATS2L, SRP68, SRPK2, STAU1, STAU2, STRAP, STXBP2, TARBP2, TDRD3, TNRC6B, TOGARAM1, TOP3B, TRIM26, TRIM37, TRIM56, TSPYL5, TTC12, TTC31, TTC4, TTF2, TUT4, TUT7, UBAP2, UBAP2L, USP10, USP16, VAC14, WDR81, XRN1, YTHDC2, YTHDF1, YTHDF3, ZC3H7A, ZCCHC3, ZFP36L2, ZNF346

Column: mmc3.xlsx-AP-MS_BioID-MS_HCIs-Recovered_29_elements
Caption: Supplemental Table S2
Genes (29): DHX30, G3BP1, G3BP2, HNRNPU, HSPA1L, HSPA4, HSPH1, IGF2BP1, LSG1, RPL10, RPL19, RPL23A, RPL26, RPL31, RPS11, RPS13, RPS15, RPS2, RPS24, RPS3A, RPS4X, RPS6, RPS8, RPS9, RTCB, RTRAF, TSLIG3A, UPF1, YBX1

Column: mmc3.xlsx-AP-MS_BioID-MS_HCIs-Novel_66_elements
Caption: Supplemental Table S2
Genes (65): CANX, DDX1, DHX9, ELAVL1, ENO1, H2AC14, HNRNPA1, HNRNPA2B1, HNRNPA3, HNRNPC, HNRNPF, HNRNPH1, HNRNPK, HNRNPL, HSPA1B, HSPA4L, HSPA5, HSPA6, HSPA8, IGF2BP2, IGF2BP3, ILF2, ILF3, LARP1, MIF, PABPC1, PABPC4, PABPN1, PPM1B, RPL12, RPL13, RPL13A, RPL15, RPL18A, RPL21, RPL24, RPL27A, RPL30, RPL32, RPL35, RPL4, RPL5, RPL7, RPL8, RPL9, RPLP0, RPLP1, RPLP2, RPS10, RPS12, RPS15A, RPS16, RPS18, RPS19, RPS20, RPS23, RPS25, RPS26, RPS28, RPS3, RPS5, RPSA, SLC25A5, STT3A, SYNCRIP

Column: mmc3.xlsx-AP-MS_BioID-MS_HCIs-Not_recovered_230_elements
Caption: Supplemental Table S2
Genes (229): AAAS, ABLIM1, ABR, ABT1, AGO1, AGO2, AGO3, ALDH1A2, ALDOA, ANKRD17, ASDURF, ASNS, BMS1, BOP1, C11orf98, CAD, CAMTA1, CAPRIN1, CAVIN1, CBL, CCDC137, CCDC47, CCDC91, CELF1, CHD1, CNDP2, CRK, CRMP1, CRYZ, CSDE1, DCTN3, DDOST, DDX10, DDX21, DDX28, DDX3X, DDX50, DENR, DEPDC1, DGKZ, DHPS, DHX33, DHX37, DIP2A, DRG1, DSP, DUSP11, DVL1, EEF1B2, EEF2K, EIF2S3, EIF4E2, EMC1, FAF2, FARP1, FBL, FMNL3, FMR1, FXR1, FXR2, GNAS, GRSF1, GSK3B, GTPBP4, HACD3, HACL2, HAUS1, HAUS2, HAUS3, HAUS4, HAUS5, HAUS7, HAUS8, HDLBP, HELZ, HERC5, IBTK, IGHMBP2, IMMT, IPO4, KAT7, KEAP1, KRI1, KRR1, LETM1, LONP1, LRRC59, LSM14A, LSM14B, MAP3K7, MAP7, MAP7D1, MAPRE1, MAPT, MARCKS, MCM10, MCRS1, MELK, METTL17, MEX3D, MOGS, MOV10, MRPS6, MTMR1, MYO1B, NCK1, NCK2, NDUFS1, NDUFS3, NDUFS7, NFAT5, NFX1, NFXL1, NOC4L, NOP14, NOP56, NSA2, NUFIP2, NUP42, OBSL1, P4HB, PAN2, PDIA4, PFKL, PFKP, PGRMC1, PINX1, PITX2, PKN2, PLCH1, PLS1, PPAN, PPAT, PPP2CA, PRDM10, PRRC2A, PTOV1, R3HDM2, RAB10, RAB35, RAB6A, RAB7A, RBMS1, RBMXL1, RC3H1, RCL1, RCN2, RILPL2, RPL26L1, RPL39, RPL7L1, RPN1, RPN2, RPS17, SARS1, SCAPER, SCFD1, SDAD1, SDCBP, SDHA, SDHB, SEC61A1, SEPTIN6, SFXN1, SHMT2, SHPRH, SHTN1, SLC25A1, SLC25A11, SNX2, SRFBP1, SRSF10, SRSF3, SSR4, ST13, STIP1, STK38, STOML2, SUPT16H, SYNJ1, TDRD3, TFCP2, THAP4, TNIP1, TNRC6A, TNRC6B, TOP3B, TRIM25, TRIM3, TRIM71, TTC1, TTLL4, TUT7, TXLNA, TXLNG, U2AF1L4, UBA1, UBAP2, UBAP2L, UBR4, UCHL1, URI1, USP10, USP36, VAT1, VCL, VEZF1, WASL, WDR12, XPO1, XPO5, XRN1, YBX3, YME1L1, YTHDC2, YTHDF3, YY1AP1, ZBTB11, ZC3H7B, ZCCHC3, ZKSCAN8, ZNF100, ZNF22, ZNF346, ZNF48, ZNF574, ZNF668, ZNF746, ZNF768

Column: mmc4.docx-0-Gene_Name
Caption: Supplemental Table S3
Genes (32): CANX, ENO1, HNRNPA2B1, HNRNPF, HNRNPH1, HNRNPK, HNRNPL, HSPA4, HSPA5, HSPA8, HSPH1, MIF, RPL10, RPL13A, RPL15, RPL19, RPL23A, RPL35, RPL4, RPL8, RPS13, RPS18, RPS19, RPS2, RPS28, RPS5, RPS6, RPS8, RPS9, RPSA, RTCB, SLC25A5

Column: mmc2.docx-0-Protein
Caption: Supplemental Table S1
Genes (93): CANX, DDX1, DHX30, DHX9, ELAVL1, ENO1, G3BP1, G3BP2, H2AC14, HNRNPA1, HNRNPA2B1, HNRNPA3, HNRNPC, HNRNPF, HNRNPH1, HNRNPK, HNRNPL, HNRNPU, HSPA1B, HSPA1L, HSPA4, HSPA4L, HSPA5, HSPA6, HSPA8, HSPH1, IGF2BP1, IGF2BP2, IGF2BP3, ILF2, ILF3, LARP1, LSG1, MIF, PABPC1, PABPC4, PABPN1, PPM1B, RPL10, RPL12, RPL13, RPL13A, RPL15, RPL18A, RPL21, RPL23A, RPL24, RPL26, RPL27A, RPL30, RPL31, RPL32, RPL35, RPL4, RPL5, RPL7, RPL8, RPL9, RPLP0, RPLP1, RPLP2, RPS10, RPS11, RPS12, RPS13, RPS15, RPS15A, RPS16, RPS18, RPS19, RPS2, RPS20, RPS23, RPS24, RPS25, RPS26, RPS28, RPS3, RPS3A, RPS4X, RPS5, RPS6, RPS8, RPS9, RPSA, RTCB, RTRAF, SLC25A5, STT3A, SYNCRIP, TSLIG3A, UPF1, YBX1
